Paper: PMC7193359
Gene lists read by software from the paper's tables and supplementary files (Rummagene). Names were converted to human gene symbols, whatever the organism studied; row order is not kept.

Column: 12931_2020_Article_1336.nxml--Gene
Caption: In ECLIPSE, only 14 of the 2**3**  Genes significantly differentially expressed between cachectic1 and non-cachectic COPDLog FCALAS2ANK1ASCC2BACH2CDC34CSF2RBENSG00000231393ENSG00000236283GUCD1IGHG1MIR186PLEK2PPP2R5BRILPRNF149SLC25A39SMIM24SPTBTICAM1TNS1TRIM58TRPM2UBXN6
Genes (19): ALAS2, ANK1, ASCC2, BACH2, CDC34, CSF2RB, GUCD1, PLEK2, PPP2R5B, RILP, RNF149, SLC25A39, SMIM24, SPTB, TICAM1, TNS1, TRIM58, TRPM2, UBXN6
